Source: Rummagene, which extracts columns of genes from supplementary tables. Genes are given as human symbols even where the study used another organism, and not in the table's order.

Genes (15): DMD DSC2 DSP FHL1 FHOD3 FLNC GATA4 LAMP2 LMNA MYBPC3 MYH7 PKP2 PLN RBM20 TTN
Column: jcdd-12-00258.nxml-Table_1-Phenotype

Genes (5): KCNE1 KCNH2 KCNQ1 RYR2 SCN5A
Column: jcdd-12-00258.nxml-Table_2-Gene

Paper: PMC12295415
